Paper: PMC9411533
Gene lists read by software from the paper's tables and supplementary files (Rummagene). Names were converted to human gene symbols, whatever the organism studied; row order is not kept.

Column: DataSheet_1.xlsx-Table_S4-Table_S4_TME_signature_genes_between_TME-Stomal_and_TME-Immune_subtypes
Caption: Computational and Integrative Biology, and Harvard Medical School. The primer sequences were listed in **Table S1**  Click here for additional data file
Genes (333): AADAC, ACE2, ACKR1, ACTA2, ACTG2, ADAMTS1, ADGRD1, ADGRG7, ADH1B, AEBP1, AGTR1, AKR1B10, AMOTL1, ANGPTL1, ANK2, ANKRD40CL, AOC3, APOB, APOBEC1, APOD, AQP1, ARL14, ASB2, ASB5, ASPN, ATP10B, BAG2, BAMBI, BARX1, BCHE, BGN, BNC2, BOC, BPIFB1, C14orf132, C1R, C1S, C1orf210, C7, CA2, CALD1, CAND2, CAP2, CAPN8, CASQ2, CAVIN1, CAVIN2, CCDC80, CCL19, CCL20, CCN1, CCN2, CD109, CDC42EP3, CDH17, CDO1, CDS1, CEACAM5, CEACAM6, CFD, CFL2, CHRDL1, CHRDL2, CHRNA3, CILP, CLMP, CLRN3, CNN1, COL14A1, COL15A1, COL21A1, COL6A1, COL6A2, COX7A1, COXFA4L3, CPE, CRISPLD1, CRYAB, CSRP1, CXCL12, CYP2C18, CYP3A5, DACT3, DCLK1, DDC, DDR2, DES, DMBT1, DMD, DNAJB5, DPT, DPYSL3, DSC2, DSG2, DUOX2, EBF1, ECRG4, EDNRA, EFEMP1, ELN, ELOVL6, EMCN, EMILIN1, EML1, EPB41L4B, EPHA3, ETNK1, FABP1, FABP4, FAM13C, FAM3B, FAP, FBN1, FBXL22, FBXO32, FERMT2, FEZ1, FGB, FHL1, FILIP1, FLNA, FLNC, FMO2, FN1, FNDC1, FRZB, FXYD1, FXYD6, GBA3, GCNT3, GEM, GHR, GKN1, GKN2, GPA33, GPM6B, GPRASP1, GREM1, GREM2, GSTA1, GUCY1A1, GUCY1B1, GXYLT2, HLF, HMCN1, HPGD, HSD17B2, HSPB6, HSPB7, HSPB8, IGF1, IGFBP4, IL1R2, IL33, INMT, ISLR, ITGA5, ITGA7, JAM2, JAM3, KCNJ8, KRT19, KRT20, LCN2, LDB3, LGALS4, LHFPL6, LIMS2, LMOD1, LONRF2, LRRC17, LRRC66, LRRN4CL, MAMDC2, MAP1B, MAP7D2, MEOX1, MEOX2, MEP1A, MFAP4, MFAP5, MGP, MMP12, MN1, MRGPRF, MSMB, MUC13, MUC17, MUC5AC, MUCL3, MXRA7, MYH11, MYL9, MYLK, MYO1A, MYOCD, NAP1L3, NBEA, NDN, NEXN, NFASC, NIBAN1, NR2F1, NRK, NRXN3, OCLN, OGN, OMD, PALMD, PCDH9, PCK1, PDGFRL, PDLIM3, PDLIM4, PDZK1, PDZRN4, PEG3, PENK, PGCKA1, PI3, PKIB, PLAC8, PLAC9, PLEKHO1, PLN, PLP1, PLPPR4, PLS1, PODN, POPDC2, PPP1R14A, PPP1R1A, PPP1R3C, PRAP1, PRELP, PRICKLE2, PRIMA1, PRKCB, PRRX1, PRSS2, PRSS3, PRUNE2, PSCA, PTGIS, RAB23, RASSF6, RBP2, RBPMS2, REEP1, RERG, RGMA, RHBDL2, RHOJ, RHPN2, RNF128, RSPO3, S100A14, S100P, S1PR3, SAMD4A, SCGB2A1, SCRG1, SDCBP2, SERPINF1, SETBP1, SFRP1, SFRP2, SFRP4, SI, SIX2, SLC26A3, SLC27A2, SLC28A2, SLC3A1, SLC44A4, SLC6A14, SLC6A20, SLIT2, SLIT3, SMOC2, SMPX, SMYD1, SOD3, SOSTDC1, SPARCL1, SPINK1, SPOCK1, SPON1, SRPX, STON1, STYK1, SULT1C2, SVIL, SYNC, SYNM, SYNPO2, TAC1, TACR2, TAGLN, TCEAL2, TCEAL7, TCN1, TENT5B, TFF1, TFF2, TGFB1I1, THBS2, THBS4, TM4SF20, TM4SF4, TMEM100, TMEM35A, TMEM45B, TMEM47, TMPRSS15, TNC, TOX3, TPM2, TSPAN1, TTC39A, TUBB6, UGT2B15, UPK1B, VCL, VILL, VIP, VNN1, VSIG1, ZBTB16, ZCCHC24, ZEB1, ZFPM2, ZNF423

Column: DataSheet_1.xlsx-Table_S7-Table_S7_OS-_and_DFS-associated_DEGs_between_TME-Stomal_and_TME-Immune_subtypes
Caption: Computational and Integrative Biology, and Harvard Medical School. The primer sequences were listed in **Table S1**  Click here for additional data file
Genes (94): ACE2, ACTA2, ADAMTS1, ADGRD1, AEBP1, ANK2, ANKRD40CL, AOC3, APOD, BGN, BOC, C14orf132, C1R, C1S, CAVIN1, CCN1, CCN2, CDC42EP3, CDH17, CDO1, CILP, CLRN3, COL15A1, COX7A1, CPE, CRISPLD1, CRYAB, DDR2, DES, DMD, DPYSL3, DSC2, EFEMP1, ELN, EMILIN1, FABP1, FBN1, FERMT2, FLNA, GBA3, GEM, GHR, GPA33, GXYLT2, HSPB8, IL33, INMT, ITGA7, JAM3, LHFPL6, LMOD1, LRRC17, MAP1B, MEOX1, MFAP4, MGP, MMP12, MN1, MXRA7, MYO1A, NAP1L3, NDN, NIBAN1, NRK, PDGFRL, PDZK1, PI3, PLPPR4, PODN, PPP1R14A, PRELP, PRSS3, PRUNE2, PTGIS, RBP2, REEP1, S1PR3, SLC27A2, SLC3A1, SLC6A20, SLIT2, SLIT3, SOD3, SYNC, TCEAL7, THBS4, TMEM45B, TMEM47, TPM2, TUBB6, VNN1, ZBTB16, ZCCHC24, ZFPM2
